Gene lists read by software from the paper's tables and supplementary files (Rummagene). Names were converted to human gene symbols, whatever the organism studied; row order is not kept.

Genes (2301): OR1I1 THAP8 CYP3A4 CYP2R1 PLEKHM2 SCAMP5 MCC TMC1 PPM1E IL12RB2 RGS9 GFM1 SYT15 SRSF9 SLC2A4RG SBF2 SEC14L4 AKR1B15 TMEM41A EXOSC4 OPTN RPS6KA3 PPP3CA KPNA1 EBF2 CFDP1 HDAC7 RACK1 DOLK CBFA2T3 SLC14A1 SLC2A14 TNMD CNTNAP2 HEPHL1 WASHC4 PHF1 HOXA13 OR6C3 CACNG6 CCDC180 ERCC4 CDH16 PRKAG3 BDP1 DBP IFNL2 OR2T1 PAX4 ADGRF1 MSL2 KRT1 CNGB1 FOXO3 KAT2B RRM2 DRC5 VAX2 VN1R2 BHLHA15 RIOK1 MUCL3 HMGCS1 CTNND2 CFAP58 GPATCH2L MAGEB1 SAMHD1 C6 ANK2 SPANXD MOSPD3 NPNT B4GALNT2 SLC26A3 KATNB1 SCN11A MEGF10 WDR70 TSPAN5 KASH5 MECP2 CATSPERT KLHL3 PHF20 JMJD1C ZNF432 ZNF574 COL25A1 CIMAP1A SLC2A8 TSBP1 OR52N4 PIAS1 PTPN14 RIF1 PTPRR RTL8A MYPN ZEB2 UBQLN3 MYO9A FNIP2 DCDC1 CSRP3 PLEKHM3 ARID2 STX1A FAM133B HERC4 RITA1 ZNF106 RNF213 SYNGR1 COL9A2 ARSJ NUGGC PABPC3 SCGB1A1 CFTR NEIL2 TMEM165 RIPOR2 KRT82 PIWIL3 SPAG9 SORCS3 ZKSCAN1 TASOR AKAP7 CAND1 LDB3 SHCBP1L TMEM86B KCNJ6 ANO4 COL27A1 NOBOX MGAT4B STRADB GREB1L CACNA1S CNTN4 SLC2A12 ELF2 TERB1 MEF2A GLP1R ZNF865 LRRC37A RCOR3 MYBPC1 SCML1 PBRM1 STC1 THBS2 OGA RNF17 MYF5 BBC3 ROS1 HCRTR1 TAF1 N4BP2 MAB21L4 CACNA1B UBXN7 TENT5C HSD3B2 EML5 GSDMC ATRX AXIN1 FRMD7 METTL8 AFDN EDEM3 DMXL2 EEF1B2 DCC PGAP2 TP53AIP1 ZNF813 DDX6 SLC4A10 TNFSF12 KCNU1 SCAF1 CLCNKA AHCYL1 NFIX WASL ZNF551 IGFALS SPINK5 GFOD1 MYEOV MUC6 TXNDC5 AGBL4 ITGB6 PLEKHA8 DHTKD1 PSORS1C1 DGKB ALAS2 ZNF704 NR2F6 OR10A2 ADPGK CENPE TLL1 GGT1 RFX3 SKOR2 HMCN1 MRPL23 RNF145 PTPN3 MACF1 COL9A1 ZNF493 RSBN1 TNRC6A PKP1 SEMA3C RAPH1 SLC17A8 HIPK3 KIF20B CEACAM5 GRIK2 GPRC5D FYRD1 ABHD17A PCSK7 ICOSLG SNTB2 H2AC20 PAGR1 JAGN1 MTDH CHRNB2 AADACL4 ITPR1 KLF3 DCHS2 ANKRD17 BAZ2A MTMR9 ZYG11B FRZB QKI ARL14 VPS51 NRIP1 MCOLN3 TOGARAM1 FAT4 CHD2 IFI27L1 TACC2 DRD3 SPACA1 YIPF6 E2F2 SLC5A7 MYL12A FUOM FAABTP PPP1R12C SLC25A6 PCDH15 ID3 MUC5AC STK4 GRIA2 KCNS2 SRGAP3 UBE3A SGO2 NBEAL1 GNB4 MECOM SNCA CNGA3 RP1 ZNF575 B4GALNT4 DIAPH2 ENSA RNF31 AXDND1 DOCK4 NFIA UBR3 SACK1F FRAT1 HELZ PRR15 COL2A1 PSME4 PRPF40A MGA NBPF10 LGI1 CTNNA3 CFAP54 TFDP2 DNMT1 CASR SERPINA4 DCP2 HHIPL2 RPH3AL GNRHR KIF3B MORC3 SLITRK6 MAZ GRID2 ASIC3 METAP2 STK25 IPO8 SLC12A3 OTUD7B CCDC25 ANP32E TMEM260 TENM1 ZBTB43 MAGT1 UBXN6 DSG1 EYS HID1 ANKRD18B CDH22 CAPZB HBG2 IQSEC3 UMOD ITPKA L3MBTL3 BORCS7 RPRD1A SLC25A37 RORA STRN4 GAGE2A SRRM1 GTF2IRD1 KRT75 SLC12A6 GRHL3 CLCA4 DPYS VPS8 GNAT1 CFAP221 ST8SIA2 FYB2 HEATR5A CLIC5 H3C13 GP1BA GOLGA8R ZNF347 KLHDC10 GALNT10 ADGRD2 CD96 CC2D2A MUC3A GADD45B SIX5 DDX53 GALNT1 NALCN KIF5C PATJ CRMP1 GP2 OSBPL1A ITPR2 FGL1 CEP120 ADAMTS18 IP6K2 IRAK1 RETN LAMB4 TOMM5 CACNA1F KLK7 LPA WNK3 MRPL12 MED19 GALNTL5 FAM13A SYK C14orf93 KIFC2 ITIH2 VEGFB SEZ6 SLC16A12 UGGT2 OR6V1 RNH1 SLC16A7 SPDYA SLC52A2 TRIP6 TOPORS CYP3A5 ADGRV1 MAPKAPK3 RO60 CELF2 CDON LRRC61 GCLM EML6 SBNO1 UHMK1 ZNF160 MAPKBP1 DUOX2 SEL1L2 KLRC2 INMT CFAP46 TMEM106B FRYL ZC3H11D VPS13A RIC1 MYL11 BAG1 ITGAV AK9 MROH2B PRR5 SLC14A2 NSD3 SLFN14 DNAJB2 ZNF672 AFG2A CASP14 HILPDA BRDT ALG13 ZNF541 NLGN1 PDE10A INSYN2A CHST11 MT-ND1 GSAP MYH4 PHF21B PLEKHA5 SEMG2 PIM1 PSMC4 ANKRD36C POLK CFAP47 ZBTB10 STC2 ESYT3 FOXP1 GNL3L ISG20 HMGCLL1 BARD1 FANCM NLRP9 KIAA1328 TAX1BP3 PCBD2 RAB1B C4A KPNA5 TBC1D32 DUS1L PHLPP2 TOPAZ1 KRT85 PXDNL SCN3A RNF6 PRTG DACT2 PTCRA EXOC3L2 MYCBP2 DOCK3 FREM2 DAXX TAS2R31 CA5A NMUR2 HMGCR MPHOSPH9 KRTCAP2 ANAPC2 APOBEC2 AFF3 UTRN RFX7 POU6F2 GRK6 SLC30A2 ZAR1L GPR156 NHLRC2 PTPRH INPP4B CACNA2D1 GKAP1 CFAP65 H2BC26 SCEL TFPI2 FGD6 PDK4 MTTP UBA6 AKAP9 BBS7 TRPT1 PAX3 GPR50 KRTDAP DEK DUOXA1 PAGE2B UQCC4 PGM2L1 CDH19 ERICH3 ABI3BP MUC17 USP53 CLIP1 ERN2 ACAN MUC5B ARL4A CRLF3 SCT GDPD5 P4HB AMOT MMS22L DSG2 NLRP8 NLRP5 GAS2L3 DOCK7 LHX2 SBK3 IL17RE MT-CYB RIOK3 ASB5 LRP2 ADORA2A HIVEP2 GAN TLCD3B TAS2R50 SLC30A7 NEK10 ARHGAP26 ZNF230 ACADL ACP2 ZNF397 UBQLN4 VPS41 FAM174A CCZ1 PPP2R5E TBC1D21 SPR CLN3 FOXRED1 LENG1 GCNT4 BEST3 MAP3K13 GPR157 DNAH11 LRRC8C VWA2 SCG3 FAM120C UBR5 NOX3 ANKIB1 PCDHB12 IGFN1 DERL3 NELFA DLG1 U2SURP ABHD18 SPATA31H1 PNMA8B DENND4A MGAT1 SLC15A5 PKHD1L1 HECW1 PIK3CA FRMD1 NEGR1 AGBL1 MARF1 SCLT1 HMGXB4 RBM41 MTUS2 SEMA6C MYL4 KCNJ4 RGSL1 TMEM175 MASP1 MIER3 CACNA1E SORL1 TNFSF13B TNR PTPRT TCEANC2 C3 ZFHX3 TGM4 LDHC TRPS1 PRAMEF4 RALBP1 PCNX2 PTGS2 FMN1 CBFA2T2 REL TBC1D4 NCCRP1 KLHL11 KCNK7 NRSN1 APC ANKRD31 C5 ALG6 WDR87 ZNF621 ATP2B1 CCR4 SYCP2 KIN BNC1 C5orf58 PLCB1 CORIN PPIP5K2 UNC80 BCO2 ADAT1 GPR179 SLC38A6 BPGM OR2AG1 DNAH2 DNAH9 SRL OVCH1 BMPR2 EMC3 SECISBP2L IGF2BP2 TMEM80 MMP24 TNRC6B DHRS2 CNKSR2 TTBK2 HRH2 SLC39A10 MAGI3 KIAA1549L FBXO9 NPC1L1 MYDGF SEC11C ATP5F1A SLC60A2 GRAMD1A PRAMEF11 SGIP1 PRKAR2A ASTN1 CHCHD10 PPAN C16orf89 CHPF ABCA4 YOD1 ATP6V0A1 SLC22A9 CTU2 ARSF RBM27 AP3S2 CERCAM RALGPS2 CHD9 BCO1 MS4A4E AP2B1 SYTL2 LRRC58 MEIOB UGT3A1 TRIB3 GPC5 SCTR UROS CCDC136 CCDC18 ZNF320 C6orf132 PER3 FHOD3 MUC12 DSCAM GABBR2 NLRP13 DDA1 FAM171B SMAD1 LMO3 TMEM240 CLMB HYCC1 HOOK3 TRPC1 LTBP4 GRM5 NCOA1 SENP7 ACSL6 ATP11C TRIM33 KRT32 MZT2B SERAC1 NCR3LG1 MAPT SYNRG ALPK2 FNDC3B USP13 MYBBP1A OR10A3 ATG14 KCNQ3 ABL2 ADRM1 PRDM13 KMT2A ASCC3 ROPN1B MORN1 G6PD MXI1 CLDN4 OCA2 RXRG PRG2 RAD51AP1 KRTAP13-1 SLC28A2 SLC4A4 ENO4 NWD2 KANK2 DRD4 CCNB3 MFSD12 ACAP2 TCHHL1 MYL6 GPRC5A KHDC4 CEP164 DRD1 MYOD1 HYKK NIPBL SCAMP2 LNPK DCAF12 PP2D1 OTOA CAMSAP2 WDFY3 B9D1 PDCD7 IQGAP2 EBPL SMIM43 EIF2AK4 SLC26A9 CREBRF ETAA1 AKR1B10 DUS3L ABCB4 C21orf58 USH1C AICDA KRT6A OSCAR HRNR ZNF366 KIF1C ALK MYO6 IL17RD ARHGEF19 SVIL VPS72 SEMA4G SLC35E3 GJB7 GNAT2 SV2C MRPL36 PCDHA10 EYA4 CAGE1 SNX18 RGS22 NAT14 TRPM7 AIPL1 SGCD LRRTM1 MARCHF1 KSR2 CORO2A EVA1A SP4 RYR2 AGO3 SHC4 TEC HRG XRN1 S100A13 ACP7 C9orf78 UBN2 SFTPC MYSM1 CAPN14 ADAMTS12 TNFRSF17 BCL2L1 PPP1R42 ZNF513 CCP110 ADAM22 CD109 TXLNG DMBT1 POLD1 OR10H4 CRYZL1 CXorf58 AHNAK2 HAVCR1 DNAJC22 LRRC8B MED13L COLEC12 CCDC144A MYH8 HAPSTR1 CDC42BPA NAA15 ARL17B BTBD7 RFK EXOC4 POTEC RYR3 SHROOM3 PANX3 NICOL1 MYOCD RAB33A WDR1 CFAP43 APOH LMBRD2 TNNI1 TNFSF14 ANKFN1 UBTD1 SPAST GMCL1 LRRC9 PRAMEF1 EPHB2 STRN3 PAPOLA NF1 TSHZ1 HSD17B11 PKN2 DOCK5 KHK TRDN PAMR1 GAL3ST3 VWA8 MYH14 TSTD1 ADAMTS16 HMBOX1 ZNG1F CPNE8 TSGA10 CARNMT1 SLC22A7 ABHD13 TMEM223 FLCN C12orf56 SLC17A6 BRINP3 BRAT1 ZNF148 CDK17 MIMS2 MAP7D1 ENTPD1 INTU TXNDC16 APOBR ITSN2 KLK15 MFN1 EPB41 PHTF2 CDKL2 ZFHX2 MEPE BIRC3 CPT1A USH2A AHR SCN1A SH3RF2 DLGAP1 NAALADL1 MKRN3 NFASC ITGA11 CEP192 TTLL8 AGTR2 MEP1B MAP7D2 HBA1 KIAA1210 ZFPM1 GPR87 PSG1 METTL15 HYAL4 ACSBG2 PNPT1 DSEL ZNF736 MUC2 STRC MFSD11 ZBED6 RIMS2 GCNT2 HTR2B DOCK9 PROSER2 WNK2 CYB5D2 GSTA2 PEG3 RALGAPA1 SFT2D2 SHPRH EPHA5 PIK3C2G TOX3 DDX18 CLDN16 IPO11 PCM1 LAMC2 SEC61A1 AKNAD1 SPATA18 ANKRD13A ZNF445 TLR7 EIF2S2 PDPR KIF5B ZNF644 ZNF417 NFATC2 IFITM2 ANKS1B CEP290 MYH1 NKX2-8 BBX P3H1 HCN4 LRRC37A2 DTHD1 ZNF439 BICRA CHD1 GAD2 DUSP15 EVC2 TFF2 ZNF768 H1-4 NEB CCL23 BCL2L12 ADAM18 USP32 PLD3 RNF24 ERC2 GOLGA8G ATXN7 CLASP2 GGT7 ACTG1 BRD10 ACTC1 PHF23 RGPD3 GRIN2A COQ8A ARHGAP40 PTH1R GDA CCDC24 STARD9 HOMEZ AKT3 GOLGA6L4 PCSK5 SLC22A25 GOLGB1 TNFRSF1A TRPA1 CDHR4 BBIP1 CRY1 FSHR PCLO DMD ANKRD44 THAP2 COL18A1 ROBO1 ACE2 TRPM1 DMGDH ADAMTSL1 SEPTIN4 KLRD1 GID4 CSMD3 ZCRB1 SLC1A1 SCML4 ARL5A SOX30 VTI1A RNF169 FAT3 MARK3 COPRS NT5DC2 ATG12 NBPF14 MDM4 ARHGAP11B SPG11 ECD ZNF318 OR10K1 RICTOR ZNF462 EIF3J MYO5B FGF5 PRKAR1A BNIP3L RNF125 THADA TEX55 USP1 HYDIN LIPK DGKH PHF20L1 TMEM161A RANBP17 LMTK3 NOL8 KCNB2 ANKRD30B ANKRD49 NHLRC3 CCDC15 PIK3C2A PCYT1A SCAF11 LMOD3 NMNAT2 MIB1 GRIK3 TACR1 CCR9 CCDC122 WDR17 TBC1D10B SHISA9 MEF2C OR11H12 FAM184A RARA SPINT4 BMP6 SEMA5A BIRC2 IMPDH1 SESN3 C2orf81 C18orf63 MYH15 PDZD2 ISOC2 PDLIM1 C2CD4B HAX1 ARAP1 HJV FOLH1 YIPF4 CHGB SLC13A5 ATP4A TOR2A LAMA2 SCUBE2 FAM9A GUK1 MAPK4 ZNF282 PTOV1 APOL5 KIAA0825 BPIFB1 MAMDC2 TRIM58 SERPINA12 PCNX1 TMEM182 OGFR CTCFL FRMPD1 SNTG2 KCNA1 RHCG IRF7 BTLA HEATR4 IMPA2 CCNI KRIT1 GPRIN3 SLC20A2 NAALAD2 TSPAN31 STAG2 RTL1 KRT5 TMTC4 TMPRSS15 TMEM252 SCGN TMEM245 SLC4A8 FKBP5 FRMPD4 CGNL1 AP2S1 ANO3 MFHAS1 PLEKHH2 WDR82 SORCS1 TMEM129 PLCZ1 FCHO1 ARHGDIB TPMT SMCR8 CBLB TEX35 TMPRSS11A IFNK ARAP2 STRA8 CELSR2 CEACAM16 PM20D2 NAA16 GRHL2 SRRM4 KIAA0753 INTS15 DCAF7 CDKL1 MYO10 RPUSD3 HIVEP1 FGA PRR4 OTOP2 MAP1S MEX3D TRIM28 GABRB3 SLC38A8 FLG NUTM1 CSMD1 CCNJ KRT33A FRMPD2 BAZ2B NCKAP5L VWA3B KIF1A SLC10A2 CHRNA1 CD274 SF3A2 SERPINH1 KRT76 PUS7L ULK4 SBSN SCN10A MKLN1 ZNF365 ST18 DNAJC6 IREB2 HCN2 CNTLN BOLA1 DYNC1LI2 COL19A1 FERMT3 SYNE3 LZTS1 PHEX THEM5 ETNPPL SMAP1 ZYX ECT2L NTHL1 GREM2 PPP6R2 CDYL CMKLR1 CCNDBP1 TAOK1 TEX11 ACSM4 TRDMT1 ANKRD62 ZNF467 SACS SLC6A11 ANKRD61 MYH7 FBXW7 ANGPTL1 ASXL3 LRRC2 HBQ1 CNTNAP4 C1orf159 LHX4 MINDY2 PSMA6 IDO2 OR8K3 IKZF3 RBSN KCNN2 AHRR TMPRSS13 ACSM2A KLHL32 APBA3 HHLA1 RASA1 ABCA12 AKAP13 C12orf60 RNF122 GABRA1 C8A CPEB4 HSPA12A ZNF653 NOM1 NME6 CHIA CLEC1A RBM44 SELE SMIM9 LRBA CYP2C9 GTPBP3 SLC32A1 GCC2 SCRIB PIM3 G0S2 KRT83 C11orf65 CLCA1 CAMK2D SUV39H2 SLC9A2 PDC HDAC9 PWWP2A SMIM14 ZBTB44 GHRHR ZNF3 ARHGEF28 RB1CC1 CHRNA9 OR51B6 PDS5B NEK1 DACH2 ANKAR WWC1 PAX7 TMEM235 ATF6 TCEAL6 CRB1 GRM3 GPX3 RAD52 KBTBD6 BIVM MT-ND2 NPHS1 TMEM178B ZNF699 PRR3 ERICH6 PPM1N FAM217B MROH9 DNAAF11 CUBN CNTN6 LAMA1 NOS1 IGSF10 ZFYVE16 TRMT9B PRPH2 FARP1 MADCAM1 SPOP BRD9 LRFN1 MTF2 CDC40 ZDHHC24 TNRC6C MPV17L2 CDK2AP2 HEG1 ADRA1A FCRL4 ERBB3 TSGA13 POMK PIK3C3 TSC22D4 OTOG SPINK2 JAKMIP2 MUC16 IMPG2 CA5B SRGAP1 DLG2 ASAP1 PCDH20 ATXN1 ZSWIM6 SERPINB4 NHEJ1 CPSF1 PTK2 CD34 CFHR5 CADM2 ZNF25 CMTM6 ZNF225 IGDCC3 JAK2 ASB18 KRT26 ACVR1B GARRE1 PPP2R3A EPB41L4A ILDR2 EHBP1 DSG4 DNAH8 ZNF682 DNAAF9 ZNF536 GRM7 TAS2R30 SALL1 ADAMTS6 TDRD1 PDE3B OAZ1 RABL6 PRRG4 NOTCH2 SPATA31G1 GFPT1 WEE2 LIN37 FBRSL1 TMC2 DSP POLR2J3 TMEM259 VPS13C BOP1 SLC15A3 PAFAH1B2 CEP350 RAB41 CMTM5 CHN2 RTL9 SART1 MYO15A RASGEF1C SP100 RAB29 MLPH PPP4R4 COL4A6 NELL1 ZNF37A PANX2 DPP6 STK31 ISCA1 FOXN1 COG3 LNPEP COG1 C14orf39 SHOC2 FAM135B STMP1 MYOC TANK DCLRE1C CTSB PCDHGC5 ITM2C OR1Q1 SYNE2 TLR10 OR4M2 NLRP4 RYR1 ABCG5 TMT1A HYAL2 HMGCS2 TGFB1I1 EFCAB8 DIS3 SPTLC2 SACK1B NBPF8 COL4A3 PCDH19 TUT4 PCDH10 ZNF805 SH3GL3 PDE8A SMIM29 CLASRP ARHGAP21 ARSG DIP2C ANKRD30A KLF12 LYRM2 CRABP1 TULP2 CCDC186 UBE4A TTC6 ZNF705A ELSPBP1 KLK11 ATP2B3 ADH4 DYNC1I2 FAM170A RIMS1 OR2B2 ZNF429 ZSWIM2 RAC3 ZBTB32 FAM185A FMNL2 GRM1 RAB27A GAS2L1 PIWIL2 CEMIP CACNB2 FAT2 ZFHX4 C4orf36 RBM24 CSMD2 SPI1 IL1RAPL1 BNC2 SLC17A2 RBPMS2 LMNTD2 TBR1 DDX47 R3HDM1 FGF12 GOT1L1 GDE1 CMA1 MYH13 F9 GABRG1 DPP8 SNX31 TNK2 PHF5A SF1 WAS MEI1 OPHN1 BTBD2 CDKL3 ARHGAP20 SGCE ULBP3 KRT19 PSMD1 ZNF543 CHGA KRT6B IL1A TUT7 DSC1 ENPP1 EEF1A2 PFN1 PTPN2 GPR155 CIMIP2C HPSE2 BABAM1 WDPCP GALNT16 C11orf68 PCDHGA8 TUFM SNCAIP LYRM7 PTPRE DNAH6 CNNM1 MICAL2 SLU7 MYO3B TBC1D3C C2orf78 ZP2 OR10H5 C19orf67 DPY19L3 PRDM14 SCN2A SCN2B WWP1 ZNF714 WRAP53 FAN1 ATP5PD KCNV2 CECR2 HBZ NUTM2F SRP72 SLIT2 TXNDC11 DDI1 SLC6A7 CTR9 CREB5 ERAL1 FBXL6 APOL6 SLC22A2 RBFOX1 SLC6A5 ADGRG4 BRWD3 KRT16 IBA57 OR6C4 ARHGEF26 PHACTR4 GCNT7 MED23 ADCK2 PRDM9 DOCK8 POSTN WDFY1 NWD1 ANKRD36 LRPPRC GHDC IZUMO2 STEAP4 SLITRK2 KCNH1 KRTAP9-3 CNRIP1 NAA11 ERBIN EIF5 ADGRF4 C1orf35 HMCN2 FMN2 CATSPERB SOX18 ADAM32 MIGA1 TANGO2 ATP1B4 STX17 RPL9 SLC22A8 GPR158 TMEM200A ATP6V1B1 KLK5 TMT1B GALNT8 MYO1H S100PBP OR10Q1 SPEF2 MDK TRPV5 ST3GAL1 KDM1B CENPL NRK EFR3B MYH6 OPRM1 ITIH6 ZSWIM1 BTAF1 HFE DDX28 MYO16 ITPRID1 GPR85 HBA2 DIP2B KRT6C BTBD8 SSBP3 TRPM8 MRTFB ADGRB2 MIXL1 HECTD1 DTNA DENND10 BLTP1 ZNF836 TASOR2 HEBP2 BAIAP2L1 ZNF354C PTPRF EXTL1 ASPH KIAA2013 VWCE DCAF10 CDA ATF4 COL4A5 CYRIA GRM6 NOXRED1 ADCY8 CMYA5 POU2AF1 BPTF TAAR5 PPL SSX7 IGSF22 OR2A2 ARHGDIA IER5L NAPG FLNC SLC4A7 BTBD18 SIM1 SLC39A12 ELOB RC3H1 B3GNT5 CASK CELSR1 BLOC1S4 FRAS1 AGO4 AADAC PHLDB2 TP63 UBE2D3 GALNTL6 ABCF3 EPC2 SEPSECS JARID2 KLHL29 OR2B11 DSPP KBTBD8 SLC39A13 IGF2BP1 PCSK1 BCL11B NPAS2 KRT15 KLB MTA1 DMAC2L OR51I2 BBS2 FBXL13 COMMD5 LILRA3 ATM TRIM74 PIEZO2 SYT16 C11orf24 ANGPT4 NIPAL3 ANGPTL3 TMC5 ACSL4 ZNF814 ZNF526 PLCE1 LCOR PRKX DNAH7 EPHA4 MPP3 OR2G2 PAPOLB UCN LRTM3 LRP8 PRMT8 RFX6 FGF6 FOXN3 CHD8 STMN4 ZNF473 C16orf86 LYST ADAM8 ADCY1 FNDC7 ADGRF5 CEP112 RCE1 IRS4 NDUFAF2 DSCAML1 DYNLRB1 ZNF787 PRDM7 ATP8B1 HECTD2 TG GLI2 CSPP1 SACK1A NR2C2 DDX21 CDH13 GLYAT GRN HELB CA13 CD248 VAX1 RNGTT NNMT PRSS37 SNX13 DIO2 ECH1 FCAR CCDC30 CASD1 KDM5A CEP295 TTBK1 NBPF9 CCDC91 ZNF296 MED12L PEX5L CISD2 NKAIN2 ARHGAP22 ATF7IP POLR1F ERBB4 WNT3A PABPC5 CPM ANXA13 CACNA1G COPS7A EPHA7 GLMP SCUBE3 ZDHHC20 PTPRQ SLC22A17 SLC6A3 SPHKAP FOXL1 C11orf58 PRSS33 CATSPER4 IRF4 SDC1 PTPN13 LAMA3 CHRNA4 GFPT2 RHBDL1 CLUL1 TBC1D19 CCDC142 GPATCH8 LRRC66 SLC5A1 TNS4 LPP MTREX RALGPS1 PTPN4 MEGF9 OSBPL8 WDR49 PTPRD UTP14C ARID1B BRWD1 RABGGTA ADCYAP1R1 GUCY2F P2RY4 GAB4 ZCWPW2 SPAG4 ZNF440 LRRK2 IL33R REV3L EDN3 SLC47A2 ZNF224 CD84 DZIP1 ACKR1 PCED1A TMEM151B TRIM23 CLRN1 GABRA3 FBN3 ASH1L CDC5L FOXK1 USP37 SLC3A1 OR2T12 HTR1A STOML3 HBG1 HEPH COL22A1 C18orf54 CEP85L LSR TRIM13 SLMAP FAT1 STAT4 CPA4 CAPN1 CADPS DNAH3 WDR72 CDH18 ALMS1 KCNK2 ACTG2 ROCK2 TMEM184B TET1 GABPB2 SUDS3 RASGRF1 CPD PABPC4 ERVV-1 UNC79 WSCD2 HS6ST2 BRCA2 PPIF UEVLD SLC10A1 CFAP61 ADRA2B CLMP CIMAP2 DAAM1 GMDS SYDE2 KLHL27 C4orf50 EXOG CRYBG3 KIF16B DUSP26 SERPINI2 NT5E TAS2R41 PWWP2B CD37 EML4 A2ML1 ZFP57 TNIP3 COX5A LONP2 NALF1 GSTA5 PAG1 TSPYL2 DPEP1 FAM169A EPX KMT2E MYO1A SYT9 MYO3A EGFL6 NDUFB7 AMPH SLC35A3 POTEF MKRN1 PDILT PKHD1 PLXNC1 DNAH14 CYP4F3 XDH MBOAT2 RASEF GSTM2 SCN7A SCIN SPATA21 DYNC2H1 KAT6B TCP11 PTAR1 ABCD2 ZKSCAN8 C6orf47 NRM CACNA1D GAL3ST1 MT-ATP6 GALNT7 MAS1L FBXO21 BMPR1A GRIK1 RANBP3L KRR1 GCM2 GPR26 DSG3 XIAP ALYREF CES5A KMT5C ADAT3 TLE6 ISM2 AGO1 P2RX7 ZNF292 COL6A6 CCND1 SAGE1 CLNK HYCC2 LRRC49 ZNF729 TTN CDH8 ARHGAP36 RTN4R RSPH3 PKD1L1 SLC15A1 SH2B2 IL1RAPL2 SHANK2 SLC36A2 LCTL C9orf72 EIF4A1 RERGL ATP9B SACK1C PDE7A TGM7 IGSF1 ASRGL1 ZNF236 PCDHB13 LCA5L ATAD2B OR12D3 ELAVL4 SNAPC3 TMEM145 CEP78 AREL1 KAT6A EML1 ODF2L ARHGEF16 SYN3 SLC6A13 GATA6 TLR3 CZIB FBN2 TBX3 FER1L6 PDE11A ZNF253 SLC24A2 TENM2 LIX1 FAM229A L1TD1 RGS14 EPB41L5 NR3C1 MAP4K4 GRPR KMT2C GPR139 PDE4D TBC1D8B RSPH10B2 TCHP SENP6 CILP2 FUS TUSC1 DNAJB14 DLG5 PAPPA2 CRK ZNF567 CAPN5 ARSH LRRC31 PRR11 PLCXD2 TDRD5 PKM MAK KAT2A ANGPTL5 SPECC1 HOXC13 CPS1 CHD6 RPL7L1 NFAT5 ZMYND8 MMP3 NUBPL TH EPC1 FILIP1 SCAF8 ADAM29 ZDHHC12 OR51A4 SPTBN4 PZP TSHB AJM1 BANK1 ARHGEF12 PLEKHA1 SDCCAG8 RAB11FIP2 GABRG2 GDPD4 SPATA4 SLFN12L TNIK SEMA3E PSG5 ZNFX1 ARHGAP5 ZNF771 TRIM22 PABPN1L NEUROD6 KCTD4 CYP3A43 TCP11L2 SOX4 RGPD4 OR1D5 DAZL HAUS6 SMARCC1 NPAP1 ATOX1 GLRA1 APPL2 RC3H2 NRAP TNNT2 CYP3A7 AKAP4 APOB CNTNAP3 YDJC NUCKS1 STK3 RLBP1 KDM3B ZNF560 PSD3 ZNF579 ZEB1 ZNF175 ARID5B ZNF154 HBM ZNF395 ADGB TRIOBP ANXA11 ZNF207 F2 C2CD2L ADGRL3 IFNA7 NQO1 OR2M7 ACMSD PPEF2 VWA3A DENND4C PCDHA1 RHOU SI CAPN6 NAB1 F10 PI3 ANK3 PHF14 ADM2 TXK PDZD9 NMT2 RSRC1 B3GALNT2 PIGX ADRA2A SMC4 PPP1R16A UNC45B GPR15 PARP15 ZNF724 FSIP2 IMP3 BLZF1
Column: BJH-193-160-s001.xlsx-PreASCT_vs_EOC6-Associated_Gene_Name

Genes (935): SULT1A3 CYBA RHEB RPN2 LTB SURF1 GADD45GIP1 NFKBIL1 C1orf35 CNFN CD96 MRPS12 HBQ1 DDIT4 PPP2R1A VAMP5 RABAC1 DCAF7 KAT6B MOB2 CIB1 SDHAF2 SMIM7 HIPK2 PSMD1 RSF1 CHI3L1 SPRY1 ZNF395 COX4I2 CCDC85B HYKK NCLN ZNF813 BLOC1S1 FAAP20 MDM4 WNT10B TJP2 MRTO4 ZBTB20 LYRM4 NDUFS8 SNRPD2 ZNF75A APOBEC3C SCT CINP TBC1D17 RGS16 SLC35A1 DNAJB5 CUEDC2 COG6 CHIC2 FOXP1 BCAT2 SERGEF KIFC2 INO80B SLC38A12 MUC5B RPS20 TAF6L PGCKA1 CTSD GFI1 INTS1 MESP1 SYMPK PRTN3 GNPDA2 ATAD3B TMEM219 RTF1 PTGES2 ZFAND2B INTS13 ADAMTS10 ZNF827 CES2 PPTC7 TRPS1 SGTA MAGT1 SLC25A37 ETFB DNAJC17 BIN3 MICOS13 COPS9 MFSD11 RPL38 DEGS1 NAB2 RPL9 NDUFB10 AARSD1 CTBS CASP6 RAB3B MZT2B TMC4 PELP1 RPL32 TRAPPC6A DNAJC30 ADAMTS15 MIMS2 COA8 GPAA1 LY6G6F PCYOX1 TNRC6A RANGAP1 NKAPL EIF3J PRDX5 CEP164 CCDC124 DENND2C MED16 AJM1 TCOF1 CCN3 SEC62 ADAT1 VPS4A TMT1A RP9 ROMO1 DNAJC1 GLI4 UEVLD SYCE1L SSPN TMEM245 CCDC82 ARFGEF3 CCDC142 CCDC69 FBL MYL6 ATP5ME ZNF37A EI24 ZNF653 SRP72 R3HCC1 MGMT RPL37 SRPRB TPRA1 TSLIG1 ABHD14B ATP6V0A1 FNDC10 DIO2 DMAP1 NAGLU MFHAS1 RRP7A ZNF432 RBMX2 FKBP2 LGALS1 SPTBN4 NBAS RPLP1 SBF2 CCDC25 OAZ1 NFIX GRINA GALNT3 WDR18 ZNHIT2 ATG16L1 ATG13 EXOSC7 MMAB HSP90AA1 CCDC170 ZNF524 NMT2 SLC25A39 NAA38 IGF2 YIPF2 MKLN1 TBL3 RABL6 ST3GAL1 PDP2 RAP2C RIN1 CBX6 POLL EXOC3L1 DYNC1I2 CAB39 BRD3 ZDHHC24 TRMT1 AP1S3 DUSP4 DHTKD1 JOSD2 LAX1 SNRNP70 ZCCHC18 C4B FLCN FXYD5 AVP CHCHD5 C1QTNF4 EXOSC4 TIPE1 DARS1 AMN UBXN1 PINX1 S100A13 GMPR BTBD7 CTU1 SLC39A4 TTC3 DPP9 AURKAIP1 NRTN CEP97 CWF19L2 PDCD7 MCAT TSHZ2 TNFSF14 SLC27A4 RPAIN SCAND1 DCAF10 AP2S1 SEC61G BUD23 LMF1 KDELR1 POLR2J CCDC180 DFFA GM2A MLXIP ACADS PLAGL1 MRPS18A WBP1 ECE2 ATP5MF RPL3 MIS18A BOLA2B GADD45A FAH C2CD5 DENND5B PHF20 HDAC10 C4orf36 MS4A4E SLX9 ASPSCR1 TNNC1 LAMTOR4 INSIG2 DHRS9 LAPTM5 MRPL11 MTMR9 BST2 PRMT1 SWI5 SMARCD2 METAP2 RDH13 TMEM238 NDUFS5 RWDD1 ATG4D TMEM141 PNOC SLC33A2 ZNF205 DPCD LMAN2 DSG2 ZNF366 ZNF581 PRPF6 YY1 SLC25A10 ZC3H10 GALM GSTP1 ZNF773 NEDD8 KY COPE MYL12A B3GAT3 KDSR HBM MAP2K5 ID3 HSPBP1 CHD4 SMARCA4 WDR13 SREK1IP1 RPL27A SERF2 PSMD13 MYCBP2 GCHFR MTRF1 COX6B1 AAMDC ERGIC3 C14orf132 MRPL23 KPNA6 ATP5MC1 PFDN5 UROS LRRC45 KCTD7 RAMP1 COMTD1 ERP29 ENTPD2 ZNF688 STXBP2 TUT1 SF3B5 ZNF430 EIF3B PHACTR4 CHMP4A LATS1 ARPC4 NCK1 CCDC12 PRSS57 AP2M1 CCSAP PPIH NUDCD3 NICOL1 EIF4EBP1 ZNF224 SMIM24 IKBIP SLC25A26 GPX4 ATF1 TMEM80 CSNK2B FPGS CTSF RPS19BP1 TMED3 TPI1 ZNF570 AP3D1 VAMP8 PIGX SMAP1 RESF1 CCNA1 TBKBP1 MEIS2 NDUFB7 KIAA0319L SEC61A1 DBR1 MAN1A2 RALY C12orf57 PIGM FOS CHID1 BAD PM20D2 DPP7 FASTK POLR2L MAP2K7 ABHD18 SMURF2 MLIP ALAS2 GCAT TAF3 RPL18A PXDC1 MFN1 PODXL2 METTL15 KCTD2 BAG1 SMARCC1 RPL29 EIF1 NXPE3 LYRM7 ELOB PRR5 SVIP SPRN SLC39A3 PHF14 LRRC69 THRB PRKCSH C1orf122 ZNF236 LRRFIP1 NME1 ZNF444 DNAAF3 INPP5K CAPNS1 BRD9 PODN GDPD5 FOXO3 ABL2 MSANTD2 COX4I1 BRD4 TMEM86B TMEM160 TIMM8A IFITM10 ARL2 INMT CRELD2 RPL37A LZTS2 COQ9 BTN2A1 PRSS23 GNL1 MRI1 RHBDD2 METTL26 EIF3K METTL16 REX1BD PRRC2C HOOK3 MUC1 ZNHIT1 NUCKS1 TIMM13 DPM3 SLC38A7 RHOD MRPS34 RPL23 FBXO21 COASY NOC4L TMEM41A LSM7 ANAPC11 AHSP TXN2 HBA2 USP5 CD320 SBNO1 TESC NDUFS6 MRPL54 NIPAL3 MAP3K13 CD84 PRKAR1B FAM89B GPR108 RPL36 CLK1 PCNX4 TEX22 XRRA1 RPL34 ACAD8 GNAZ NDUFAF8 RPL13 NTHL1 DGKI RPH3A PARL CCDC18 PRDX6 TM7SF2 TBC1D32 PIK3C2A RSBN1 TPRG1L CCNT2 FBXW7 ATF2 GALNT6 RMI1 ZFX FAM234A UQCRQ PES1 UBXN7 MED19 SHARPIN RAD54L2 TMEM256 ACOXL RPSA NAT14 POLR3A TRIM33 PHKA1 SURF2 DDX21 PIGU ZNF358 MAPK11 CASP8 TMEM208 TECR PRPF31 DLGAP4 PAGE2B FAM174C DDX5 ZBTB44 CSF1 SMPD1 BIVM FAU SLU7 NDUFA10 EIF4A2 MRPL27 RPL13A RNASEH2C FBXL13 TANK TBK1 IGSF9B NUDT14 ORMDL1 NDUFB11 PCDH17 ANKRD17 ZNRF2 TNRC6B DMAC1 FAM185A PPFIA3 NMT1 SDF2L1 MON1B METTL8 PRMT7 IMPDH2 SUMF2 SLC2A11 TRMT61A CCNI ATOX1 OXT TNNT1 STARD10 EDF1 LPIN1 UQCRC1 TMEM147 MRPL28 PTMA SENP7 EIF3G HM13 ITPA PNKP FIS1 UBXN6 EGLN2 BTBD10 MRPL55 DKC1 PGLS TRAPPC2L PDE4A B4GALT7 RPS15 RPS15A POLR2I DHRS4 NFKBIB CHLSN XAB2 C16orf86 ICAM5 BCL2L1 PARD3 PTGER2 THAP7 ZNF91 MYDGF TPGS1 MAN1B1 ANKRD61 ZNF844 RPS19 TTC1 MACROD1 PGPEP1 SNAP29 CORIN SDCCAG8 RPS3A NSMCE1 RAD1 ABCA12 GPATCH4 RPL18 AP3S2 HINT2 FLG KLHL8 SVBP RBM10 ELOF1 OTUB1 MRPL12 DPM2 MYL4 GFER NUP62 DAZAP1 KDM5A NAA15 STK11 MMP8 ATP5F1D FAABTP KLHDC4 DUSP15 ALKBH7 ARRDC3 ZFP57 SELENOM EIF5B DHX33 RPL21 MAP3K20 RPLP0 KNSTRN PSENEN GSTZ1 NDUFA3 CUTA MYG1 MAP2K2 CAPS HCST ACSF3 P2RX7 H1-10 FBXL15 TNC SPNS1 ATP5MJ ACADM SRRM1 DTX2 RPL28 UPK3A CCS TIMM10 NOM1 EIF2S2 C9orf78 MINDY2 DCTN5 PEBP1 PTDSS2 TIMM50 C4A UNC45A RHBDD3 SERPINB6 PRKAR2A COG8 MYO6 CERCAM GAMT GFOD1 DNAJB2 ACY1 PDGFB RP2 NDUFB9 GTF2H3 ZNF428 PPCDC UBIAD1 DDX18 TMEM205 MRPL52 PDE9A PA2G4 PYCR3 SUDS3 RNF24 TMEM192 ABCA7 NUDT8 WDR45 RNF170 ANAPC16 CPT1A ZBTB7A PIM1 LGI4 NAPA NSUN4 EGLN1 TFPT ATP1B1 PUS3 REL EIF2B4 RAC1 ZNF526 RPS11 ZBTB16 ANKRD49 TGDS PPAN AK9 ATP5F1E HCFC1R1 ARFRP1 WNK2 FOXP2 PINLYP CACFD1 DCTPP1 TUSC2 HRAS RPL35 HLA-A SLC3A1 GMPPA ST3GAL3 NUGGC LYRM2 AFDN LAMTOR2 MRPL41 TCF25 PMVK IFI27L2 CRK MTDH GNL3L LBHD1 LAGE3 ANTKMT RRP1 FGFBP2 CCDC57 UBE2G2 DMWD HBA1 ZKSCAN1 FKBP8 NDUFB2 TRIOBP NEK7 ERCC2 H2AJ ATP5PO DHRS4L2 TST TTF1 STX8 MUS81 SPOP SOX4 NMB PCYT2 BAP1 PTPA TSSC4 SIL1 MRPL32 KDM6A RETREG3 COMMD4 BABAM1 SPATC1L RPL36AL GDE1 TMEM266 AK1 GUK1 RPL7L1 HOMER3 TPRN PHAX HSCB MBD3 NOP58 EMC3 FUOM FAM8A1 FOXN2 CLN6 RUNDC3A PLEKHJ1 NOSIP NDUFV1 POLR1F TXLNA USP42 KNOP1 TNIP1 YTHDF2 SLC38A5 STOML1 EIF2AK4 WDR70 MYO1G ALCAM ATAD3A RGS12 CLTB PABPC4 TECPR1 PTPN12 VMAC MCRIP2 WDR83OS UXT BRI3BP TEDC1 SOX2 NMRAL1 FBXO40 NUDT1 INSR KCNMA1 NENF TNNT3 GPX1 BBLN RPLP2 RPL8 SNF8 MEF2C TRIM58 CD8A SLC35B4 TCEAL1 RPS28 MIER1 ADORA2A PLPPR3 LRRC58 KIAA1143 RPS12 NPW DNAAF10 ZCRB1 BORCS7 VKORC1 PRR11 MVD GDPD1 GRIK1 ILRUN ZMYND8 CTR9 UBE3A NAA10 WDR25 CLEC11A DCXR SMIM14 NQO1 GALK1 ERCC8 FAM50A ZFTRAF1 GAD1 CHD6 PLEKHF2 CXADR ZNF791 OGFOD3 LLPH CD46 ATF6 NOP53 ZNF320 VDR IMP4 EML3 SETBP1 PNPLA6 YIF1A CCP110 RNF145 MPST POLD2 ZER1 PLAC9 MZT2A CDK7 KIF3B PRKX S100A4 PPID
Column: BJH-193-160-s001.xlsx-Pre-ASCT_RSP_vs_NRSP-Gene_id

Genes (942): RAB3B EIF4A2 ABL2 ATG16L1 TMEM256 UBXN6 PYCR3 C4B SMARCA4 MRI1 NMB TMEM219 NDUFAF8 RABAC1 DHTKD1 MTDH BTBD10 PABPC4 MZT2A DKC1 CCP110 SMPD1 TMEM238 YIF1A CDK7 HCST PRR11 SHARPIN NMT1 RNF24 TMEM141 PTPA CD8A IMPDH2 RHEB ACY1 ATP5F1D FIS1 C4A S100A13 HSCB SVBP AP1S3 ATF2 RPL36AL MAGT1 MOB2 POLR2I KLHL8 DMAC1 EIF3B AK9 PODXL2 RPSA PIK3C2A GALNT6 PPCDC RRP1 DNAAF3 WDR18 RPLP0 ZBTB7A CHIC2 PRRC2C ACAD8 TGDS POLR2L DLGAP4 ZNF570 SLC35B4 SOX4 CCDC82 C9orf78 MRPS34 RPS28 TTC3 MRPL27 CASP6 CINP GPAA1 PNOC KY MLIP RALY NAT14 CLN6 MGMT PLAC9 ZC3H10 NEDD8 CD46 MAN1B1 RPL7L1 CCDC57 MLXIP TST PSMD13 MRPL28 SLC25A10 NFKBIB MICOS13 TTC1 NOP53 RPL34 CERCAM DCXR ZBTB16 PSMB3 RRP7A DHRS4L2 DNAJB5 PLPPR3 FXYD5 ZNF236 TSHZ2 AURKAIP1 ZNF653 SPOP SLC38A12 CASP8 AVP ZNF813 NUDT14 REX1BD ANKRD34A ZNF524 TPRG1L YY1 DHX33 FLCN SPTBN4 SPRY1 TIMM50 COASY COG6 CCNT2 MYO1G UNC45A PRTN3 PINLYP PIGU SLC35A1 SREK1IP1 BAG1 S100A4 ZKSCAN1 ZNF444 HIPK2 MEF2C ALAS2 ACOXL THAP7 COPS9 CEP164 ZFTRAF1 ATP6V0A1 RPLP1 REL ZNF428 SLC33A2 MVD RPL32 TRIOBP EXOSC4 C1orf122 ARL2 NKAPL ICAM5 DCAF7 HBM NENF TNNT3 CCS PHKA1 PGLS COMTD1 XAB2 BAP1 UBIAD1 GLI4 STX8 PGPEP1 NAPA GADD45GIP1 CACFD1 GAMT DTX2 CCDC69 MUC1 MRPL12 FBXO40 PIM1 KPNA6 UPK3A PINX1 MFSD11 CCDC180 INSIG2 MED19 INMT HYKK ST3GAL3 MON1B TMEM192 RUNDC3A VAMP8 FKBP2 PPFIA3 CCL4 TJP2 PPIH ZNF688 BRI3BP MAP3K13 METAP2 FAM234A CSF1 CRK DNAJB2 RPL29 FOXP2 UBE3A HBQ1 INTS13 CTSF GTF2H3 TIMM10 ANAPC16 FGFBP2 MBD3 ATP5MC1 NDUFB9 DPCD ZNF205 COPE PPP2R1A CISD3 RPAIN DUSP4 RPL36 RAD1 CRELD2 NDUFV1 CWF19L2 C2CD5 SLC27A4 C16orf86 ANTKMT TIMM13 SMARCD2 SPATC1L RPS15 DNAJC30 TBL3 HINT2 COX4I2 EMC3 TCF25 GCAT AP2M1 ELOB RPL35 PCNX4 NMRAL1 COG8 TMEM245 ITPA SSPN ZCRB1 GFOD1 PDE9A GPX1 TPI1 ROMO1 RPS12 WNK2 STOML1 NDUFB2 STXBP2 TBC1D17 MTMR9 ZDHHC24 TRAPPC2L NSUN4 LAMTOR4 GMPR TMEM160 FBXL13 PSMD1 APOBEC3C GCHFR BOLA2B VAMP5 CCDC25 FLG NUP62 MTRF1 COQ9 DNAJC1 PLEKHF2 MESP1 WDR83OS KCTD7 MYL4 ATP1B1 PIGX SETBP1 CHI3L1 CCNA1 CCDC124 NUCKS1 MRPL55 RPL9 NDUFS8 MUS81 LY6G6F BRD4 NAA38 SMURF2 PDE4A PTMA PTPN12 PRPF31 AFDN GGNBP2 AP3D1 RPL13 NFKBIL1 STARD10 GPR108 UXT TRMT61A NUDCD3 MED16 ABHD14B CHCHD5 PDGFB POLR1F LPIN1 COX6B1 LMF1 VDR RPS17 LYRM7 B3GAT3 TMEM147 PPTC7 COX4I1 EIF3G UEVLD UBXN1 TUSC2 ZNF91 FASTK HM13 WDR70 LLPH INPP5K LGI4 POLR2J BTN2A1 LMAN2 PA2G4 IGSF9B GNPDA2 HOMER3 CAB39 CAPS BCAT2 TIMM8A AP3S2 BUD23 CPT1A AJM1 PHF20 RETREG3 SMIM7 KAT6B TMEM86B NOP58 DYNC1I2 MMP8 CHID1 ELOF1 PELP1 FOXN2 TNRC6B PSENEN FAAP20 MYL12A SEC62 SEC61A1 ABCA7 SURF1 MRPL41 MAPK11 SERPINB6 DENND2C SENP7 TUT1 MINDY2 PRKX DEGS1 FUOM TIPE1 NDUFS5 MIMS2 TNNC1 BLOC1S1 RPS20 ADAMTS10 MCAT GDPD5 DDIT4 SERF2 DMAP1 ZNF430 DBR1 SBNO1 TRIM33 SEC61G TMC4 PFDN5 PPAN KCNMA1 KLHDC4 TSSC4 THRB MUC5B KNOP1 NEK7 KDM5A ZNF526 SNRPD2 EIF2B4 CD320 PUS3 DENND5B EIF1 NDUFA3 TBKBP1 ABHD18 CHD6 ARRDC3 DCTN5 EIF2S2 BTBD7 CLTB ZNF320 MFHAS1 PNPLA6 CD84 TNRC6A LAMTOR2 EIF4EBP1 TTF1 UBXN7 ACSF3 ZNF358 SPRN SLC39A3 CUEDC2 PEBP1 ATG13 INSR SCT DUSP15 TMEM205 PARD3 FAH MSANTD2 HLA-A TEX22 ANKRD61 ERCC2 RHBDD3 ZBTB20 EDF1 BABAM1 MRPL23 NAB2 RABL6 BAD BRD3 RSF1 LZTS2 ATP5ME NUGGC IFITM10 ERP29 PRR5 ENTPD2 PRMT1 TRAPPC6A NPW H2AJ LAGE3 SLC2A11 SIL1 PRSS57 PIGM VMAC C1orf35 KDSR SELENOM GUK1 TBC1D32 SLC25A39 SYMPK FKBP8 PES1 PRDX6 BIN3 FBL RPL28 UROS NCK1 SPNS1 FAM8A1 RPL37 SMIM14 KIF3B OAZ1 CTU1 SDCCAG8 RBM10 AHSP MRPL54 SLC25A26 TNFSF14 B4GALT7 PLEKHJ1 CLK1 LAPTM5 GAD1 ABCA12 WNT10B SLU7 CCDC142 NME1 ZNF773 RPS19 GDPD1 AMN TMEM266 PRKAR2A C14orf132 RSBN1 TRMT1 FBXL15 HCFC1R1 KNSTRN ADAMTS15 GPATCH4 SNRNP70 LYRM2 ZFAND2B NFIX SUDS3 SMARCC1 ACADM MYG1 TEDC1 PTDSS2 RPS11 VKORC1 ETFB CXADR FAABTP METTL15 SLC38A7 COA8 DAZAP1 XRRA1 MACROD1 NRTN MAP2K7 PTGER2 MRPS12 BBLN OXT ERCC8 NQO1 RNASEH2C AP2S1 RGS16 KIAA0319L ZNF844 ZNF224 TAF3 MMAB CHMP4A SVIP H1-10 IFI27L2 ATP5PO RPL37A NDUFS6 ANAPC11 CSNK2B IMP4 RAC1 ATG4D ORMDL1 SDHAF2 RPL13A NAA15 ATAD3B GM2A CD96 DPM3 DNAJC17 RNF170 NUDT1 GNL1 PODN LSM7 LRRC58 RPH3A TCEAL1 MEIS2 ATAD3A RPL8 PRKCSH AK1 ECE2 COMMD4 RIN1 MYO6 CCDC85B SBF2 USP42 KIAA1143 DPM2 SLC38A5 TAF6L EIF3K RPL38 TNNT1 MIER1 CCNI DDX18 RPL18 FPGS PMVK RP2 RPLP2 MZT2B ATF1 ZNF395 CHD4 USP5 NIPAL3 BRD9 CHLSN ALCAM PHF14 GFI1 SRRM1 CORIN MRTO4 KIFC2 ASPSCR1 MRPL52 PHACTR4 INO80B KDELR1 ATP5MJ RBMX2 LYRM4 NOSIP DNAAF10 EIF2AK4 BCL2L1 UBE2G2 EML3 PRMT7 HBA1 NAA10 NDUFB7 GRINA SNF8 PNKP CES2 AARSD1 TECPR1 AAMDC WBP1 SRPRB LAX1 TXLNA RPL23 RAP2C RAMP1 OGFOD3 GALK1 BORCS7 HOOK3 ZFX ZNHIT1 RPSA2 CYBA PPID TMED3 IGF2 CTR9 SRP72 SCAND1 TM7SF2 WDR45 RPL21 TXN2 DHRS4 TPRN SYCE1L ALKBH7 TRIM58 ANKRD49 CLEC11A SNAP29 UQCRQ ZNF581 ATOX1 PRPF6 PCYOX1 TPGS1 CBX6 MS4A4E MPST RPN2 RDH13 ATP5F1E TPRA1 GSTP1 C4orf36 EIF3J MAN1A2 METTL26 INTS1 TBK1 TMEM41A EI24 UQCRC1 MDM4 MAP2K5 SGTA NDUFA10 YIPF2 ZMYND8 MIS18A GALNT3 TRPS1 TSLIG1 PRDX5 NUDT8 SLC3A1 CEP97 NICOL1 TESC ZNHIT2 SOX2 MCRIP2 METTL8 MKLN1 DDX21 R3HCC1 SLC25A37 CIB1 LRRC45 LRRC69 POLR3A DSG2 TNIP1 NOC4L ZER1 SDF2L1 MRPL32 BST2 DPP7 NDUFB10 RMI1 EGLN2 YTHDF2 NDUFB11 PAGE2B FBXW7 RHBDD2 GALM ZBTB44 EIF5B PRSS23 FOXP1 SMAP1 FAM89B TMT1A GMPPA ACADS WDR13 FAM185A ARFGEF3 DPP9 PLAGL1 HDAC10 MRPL11 NAGLU EGLN1 NTHL1 PXDC1 RAD54L2 KCTD2 ZNRF2 PGCKA1 ERGIC3 TFPT RPS19BP1 ZNF75A SNURF RPS15A DCAF10 WDR25 SLC39A4 GNAZ ZNF432 EXOSC7 RTF1 TNC ZNF827 PCDH17 SULT1A3 RANGAP1 NSMCE1 ZCCHC18 TECR ST3GAL1 IKBIP TANK FNDC10 METTL16 ADORA2A GDE1 TMEM80 NMT2 MAP3K20 CUTA GSTZ1 PARL ADAT1 JOSD2 NCLN DGKI GPX4 SWI5 DMWD GNL3L TCOF1 MYL6 C12orf57 PRKAR1B PDCD7 GADD45A SMIM24 ZNF366 PDP2 PM20D2 FOXO3 FBXO21 ATF6 LRRFIP1 HRAS RNF145 LTB POLD2 ANKRD17 CNFN GFER PCYT2 MYDGF LGALS1 OTUB1 SURF2 CCDC18 RHOD FAM50A HSPBP1 P2RX7 POLL CAPNS1 ILRUN DDX5 RPL18A DFFA FOS CCDC12 ZNF791 RP9 CTSD TMEM208 CCDC170 ZNF37A RGS12 MAP2K2 RPS3A ZFP57 C1QTNF4 FAM174C NBAS CCSAP FAU SLX9 RWDD1 BIVM DIO2 CTBS PHAX SUMF2 NOM1 RPL3 HSP90AA1 RPL27A DCTPP1 LILRA3 ARFRP1 SERGEF MYCBP2 MFN1 MRPS18A ATP5MF ID3 EXOC3L1 ARPC4 VPS4A STK11 LATS1 GRIK1 SF3B5 PTGES2 KDM6A DARS1 HBA2 DHRS9 RESF1 NXPE3
Column: BJH-193-160-s001.xlsx-Pre-ASCT_RSP_vs_NRSP-Associated_Gene_Name

Paper: PMC8048685 (part 3 of 3)
